Paper: PMC13669399
Gene lists read by software from the paper's tables and supplementary files (Rummagene). Names were converted to human gene symbols, whatever the organism studied; row order is not kept.

Column: v1.xml-Table_1-Gene_symbol
Genes (12): PLIN2, CYP19A1, PCNA, CCND1, PPIA, PNPLA2, BAX, LAMP1, BCL2, GAPDH, ACTB, CASP3
